Paper: PMC12055005 (part 1 of 2)
Source: Rummagene, which extracts columns of genes from supplementary tables. Genes are given as human symbols even where the study used another organism, and not in the table's order.

Column: elife-101299-supp9.xlsx-3D-positve-CDKN2A
Genes (150): ABTB3 ADGRB3 AGTRAP AMBRA1 AMER3 ANKRD49 ANXA3 APH1A ARID2 ARL9 ASB3 ATP2B4 BASP1 BCOR CALCRL CASK CBFB CBLB CCDC18 CCL11 CDC42EP1 CDK5R2 CEP112 CHAT CKB CNOT8 COP1 CSDE1 CXXC1 CYLD DAPK3 DEFB128 DET1 DNAJC3 DRG1 DYNLL1 DYNLT4 ECSCR EIF3H EIF4G2 ENPEP EPS15L1 FASTK FKBP1A FRMD6 FSIP1 FZD1 GAL GAL3ST3 GALNT1 GAREM1 GID8 GKAP1 GNRH1 GPR150 HMX3 HOXD4 ITGB1 JRK KCNK1 KIRREL1 KLHL20 KLHL9 KLRB1 KMT2D LATS1 LHX1 LRCH4 LRRC72 LZTR1 MEF2D METTL14 METTL3 MIB1 MYH9 NCOA1 NEB NEU1 NF1 NF2 NIPA2 NPRL3 NUDT14 P4HA2 PABIR1 PCDHGC5 PDHA1 PDHX PHF21B PIP4K2B PITPNA PLAAT5 PLXNA2 PMM2 PPM1E PRLHR PRMT9 PRR15L PRSS51 PTEN PTPN12 PTPRS PYGM RAB32 RACK1 RB1 RBPMS RNASE11 RNF146 RNF149 ROCK1 ROCK2 RUNX3 SATB1 SATL1 SAV1 SGPP1 SHISAL2A SLC24A4 SLC29A2 SLC30A1 SLC66A1 SLC6A4 SLC7A3 SMAD3 SMAD4 SNAP91 SNCA SNCG SOCS5 SPTBN1 STK40 STRAP SUFU SYCN TCHHL1 TEX261 TGFBR1 TGFBR2 TGFBR3 THUMPD2 TMPO TOMM34 TSC2 UBE2R2 USP3 UST VGLL4 WDR89 WTAP

Column: elife-101299-supp9.xlsx-spheroid_N_H_4_out_6_-N-Unnamed_3
Genes (1570): AAMP AARS1 AARS2 AASDHPPT ABCB7 ABCD4 ABCE1 ABCF1 ABT1 ACLY ACSL4 ACTB ACTG1 ACTL6A ACTR2 ACTR3 ACTR6 ACTR8 ADAT2 ADAT3 ADSL ADSS2 AFG2A AHCTF1 AHCY AIFM1 AKIRIN2 ALDH18A1 ALDOA ALG1 ALG11 ALG13 ALG14 ALG2 ALYREF AMD1 AMFR ANAPC1 ANAPC10 ANAPC11 ANAPC2 ANAPC4 ANAPC5 ANKLE2 ANKRD49 ANKRD53 ANLN AP1M1 AP2B1 AP2M1 AP2S1 ARCN1 ARF1 ARFRP1 ARGLU1 ARID2 ARIH1 ARL2 ARMC7 ARNT ARPC2 ARPC3 ARPC4 ASCC3 ASH2L ASNS ATAD3A ATF4 ATIC ATL2 ATP1A1 ATP2A2 ATP5F1A ATP5F1C ATP5F1D ATP5MF ATP5PD ATP6AP2 ATP6V0B ATP6V0C ATP6V0D1 ATP6V0E1 ATP6V1A ATP6V1B2 ATP6V1C1 ATP6V1D ATP6V1E1 ATP6V1F ATP6V1G1 ATPAF2 ATR AURKA AURKB B3GAT3 B4GALT7 BANF1 BAP1 BARD1 BCCIP BIRC5 BLOC1S1 BMS1 BOP1 BORA BRF1 BRF2 BTBD9 BTF3 BUB1 BUB1B BUB3 BUD13 BUD23 BYSL CAD CAMLG CAND1 CAPZB CARD10 CARS1 CARS2 CASP8AP2 CATSPERD CBX3 CCAR1 CCDC137 CCDC7 CCNA2 CCNB1 CCNH CCT2 CCT3 CCT4 CCT5 CCT7 CCT8 CD2BP2 CD300A CDAN1 CDC123 CDC16 CDC20 CDC23 CDC26 CDC37 CDC40 CDC45 CDC5L CDC6 CDC7 CDC73 CDCA5 CDCA8 CDIPT CDK1 CDK11B CDK7 CDK9 CDS2 CDT1 CEBPZ CENATAC CENPA CENPC CENPH CENPK CENPM CENPN CENPO CENPP CENPU CENPW CEP120 CEP192 CEP350 CEPT1 CHAF1B CHCHD4 CHD4 CHEK1 CHMP4B CHMP6 CHORDC1 CHTF8 CIAO1 CIAO2B CIAO3 CIAPIN1 CINP CKAP5 CKS2 CLCC1 CLNS1A CLP1 CLTC CMPK1 CMTR1 CNOT10 COG2 COG3 COG4 COG7 COMMD6 COPA COPB2 COPE COPG1 COPS3 COPS4 COPS6 COQ8B COX15 COX17 COX20 COX7B CPSF1 CPSF2 CPSF3 CPSF4 CRCP CRNKL1 CSE1L CSNK1A1 CSNK2B CSTF1 CSTF3 CTCF CTDNEP1 CTDP1 CTNNBL1 CTPS1 CTR9 CTU1 CTU2 CUL1 CUL2 CUL3 CWC15 CWC22 CWF19L1 CXXC1 CYC1 CYCS DAD1 DARS1 DARS2 DBF4 DBR1 DCAF1 DCAF13 DCLRE1B DCPS DCTN2 DCTN4 DCTN5 DCTN6 DDA1 DDB1 DDOST DDX10 DDX11 DDX18 DDX20 DDX21 DDX23 DDX24 DDX27 DDX39B DDX3X DDX41 DDX42 DDX46 DDX47 DDX49 DDX5 DDX52 DDX54 DDX55 DDX56 DDX59 DERL1 DERL2 DHDDS DHFR DHODH DHPS DHRS7B DHX15 DHX16 DHX33 DHX35 DHX37 DHX38 DHX8 DICER1 DIMT1 DIS3 DKC1 DLST DMAP1 DNA2 DNAAF10 DNAJA3 DNAJC11 DNAJC13 DNAJC17 DNAJC2 DNAJC8 DNAJC9 DNM2 DNMT1 DNTTIP2 DOHH DOLK DOLPP1 DPAGT1 DPH1 DPH2 DPH3 DPH5 DPH6 DPY30 DROSHA DSCC1 DTYMK DUSP12 DUT DYNC1H1 DYNC1I2 DYNLRB1 E2F3 E2F4 E4F1 EAF1 EAPP EBNA1BP2 ECD ECT2 EEF1A1 EEF1E1 EEF1G EEF2 EEFSEC EFTUD2 EGFR EHMT1 EIF1AD EIF2B1 EIF2B2 EIF2B3 EIF2B4 EIF2B5 EIF2S1 EIF3A EIF3B EIF3C EIF3D EIF3E EIF3F EIF3G EIF3H EIF3I EIF3M EIF4A1 EIF4A3 EIF4E EIF5 EIF5A EIF5B EIF6 ELAC2 ELOB ELP1 ELP2 ELP3 ELP4 ELP5 ELP6 EMC1 EMC3 EMC6 EMC7 EMC8 EMG1 ENY2 EPRS1 ERAL1 ERCC2 ERCC3 ERCC6L ERFE ERH ESD ESF1 ESPL1 ESS2 ETF1 EXOC4 EXOC5 EXOC7 EXOC8 EXOSC10 EXOSC2 EXOSC3 EXOSC4 EXOSC5 EXOSC7 EXOSC8 EXOSC9 EXT1 F8A1 FAF2 FAM20B FAM32A FAM50A FARS2 FARSA FARSB FAU FBL FBXW11 FCF1 FCHO2 FDPS FDX2 FDXR FEN1 FERMT2 FIG4 FIGNL1 FIP1L1 FLNB FNTA FNTB FOSL1 FOXK1 FOXP1 FPR2 FTSJ3 FXN GABPB1 GAK GAPDH GART GBF1 GCN1 GDI2 GEMIN2 GEMIN5 GEMIN6 GEMIN7 GEMIN8 GET1 GET3 GET4 GFER GFM1 GFPT1 GGPS1 GINS1 GINS2 GINS4 GK2 GLE1 GLRX3 GLRX5 GML GMPPB GMPS GNB1 GNB1L GNG5 GNL3 GNL3L GOLT1B GOSR2 GPKOW GPN1 GPN2 GPS1 GPS2 GPX4 GRB2 GRPEL1 GRWD1 GSPT1 GTF2A1 GTF2A2 GTF2B GTF2E2 GTF2F2 GTF2H1 GTF2H2 GTF2H3 GTF2H4 GTF3A GTF3C1 GTF3C3 GTF3C5 GTPBP4 GUK1 H2AC11 H2AC13 H2AC15 H2AC4 H2AC6 H2AC8 H2AZ1 H2BC11 H2BC12 H2BC15 H2BC3 H3C1 H3C10 H3C2 H3C3 H3C4 H3C6 H3C7 H3C8 H4C3 H4C8 HACD2 HARS1 HAUS1 HAUS2 HAUS3 HAUS4 HAUS5 HAUS7 HAUS8 HDAC3 HEATR1 HEATR3 HEMK2 HGS HIF1A HINFP HMGB1 HMGCS1 HNRNPA1 HNRNPA3 HNRNPC HNRNPK HNRNPL HNRNPU HSCB HSD17B10 HSD17B12 HSP90B1 HSPA5 HSPA8 HSPA9 HSPD1 HSPE1 HUS1 HYLS1 HYOU1 HYPK IARS1 IARS2 IDI1 IFT74 IGBP1 IGF1R IK ILF2 ILK IMP3 IMP4 INCENP INO80 INO80B INPP5A INPP5K INTS1 INTS11 INTS13 INTS14 INTS2 INTS3 INTS4 INTS5 INTS6 INTS7 INTS8 INTS9 IPO11 IPO13 IREB2 ISCA2 ISCU ISY1 ITGAV ITGB5 JUNB KANSL2 KANSL3 KARS1 KAT5 KAT8 KCNK7 KCTD10 KDM4A KDM8 KDSR KIF11 KIF18B KIF23 KLHL5 KNTC1 KPNB1 KRI1 KRR1 KRTAP5-2 KTI12 LAMTOR1 LAMTOR2 LAMTOR3 LAMTOR4 LARS1 LARS2 LAS1L LDHA LENG1 LETM1 LIN52 LONP1 LRR1 LSG1 LSM10 LSM11 LSM12 LSM2 LSM4 LSM5 LSM6 LSM7 LSM8 LTO1 LYRM4 MAD1L1 MAD2L1 MAGOH MAK16 MAPK1 MARS2 MASTL MAT2A MAU2 MAX MBTPS1 MCAT MCL1 MCM2 MCM3 MCM4 MCM5 MCM7 MCMBP MCRS1 MDN1 MECR MED11 MED20 MED21 MED22 MED25 MED26 MED30 MED31 MED4 MED7 MED8 METAP1 METAP2 METTL14 METTL16 MGAT1 MIMS1 MIOS MIPEP MIS12 MIS18A MIS18BP1 MLST8 MMS19 MMS22L MOB4 MOCS3 MOGS MRE11 MRPL10 MRPL11 MRPL14 MRPL15 MRPL16 MRPL17 MRPL18 MRPL19 MRPL20 MRPL22 MRPL23 MRPL24 MRPL27 MRPL28 MRPL34 MRPL35 MRPL38 MRPL39 MRPL4 MRPL43 MRPL44 MRPL49 MRPL52 MRPL53 MRPL54 MRPL55 MRPL57 MRPS12 MRPS15 MRPS16 MRPS17 MRPS18A MRPS21 MRPS22 MRPS25 MRPS27 MRPS33 MRPS34 MRPS6 MRPS7 MRTO4 MSMO1 MSTO1 MTCH2 MTG2 MTHFD1 MTMR9 MTOR MTPAP MTREX MTX2 MVD MYBBP1A MYBL2 MZT1 NAA15 NAA20 NAA35 NAA50 NACA NADK2 NAE1 NAF1 NAMPT NAPA NARS1 NARS2 NAT10 NCAPG NCAPG2 NCAPH NCAPH2 NCBP1 NCBP2 NCDN NCKAP1 NDC80 NDOR1 NDRG3 NDUFAB1 NEDD1 NEDD8 NELFB NELFCD NFS1 NFYB NGDN NHLRC2 NHP2 NIFK NIP7 NIPBL NKAP NLE1 NMD3 NME2 NOB1 NOC3L NOC4L NOL10 NOL11 NOL12 NOL6 NOM1 NOP10 NOP14 NOP16 NOP2 NOP53 NOP56 NOP58 NPC1 NPLOC4 NPM1 NRDE2 NRF1 NSA2 NSF NSFL1C NSL1 NSMCE1 NSMCE3 NUBP1 NUBP2 NUDC NUDCD3 NUDT18 NUDT21 NUF2 NUFIP2 NUMA1 NUP107 NUP133 NUP155 NUP160 NUP205 NUP85 NUP88 NUP93 NUS1 NUTF2 NXF1 NXT1 OCRL ODC1 OGDH OGT OIP5 OPA1 ORC1 ORC3 ORC4 ORC5 ORC6 OSBP OSGEP OSTC OXA1L OXSM PA2G4 PABPC1 PABPN1 PAF1 PAFAH1B1 PAICS PAK1IP1 PAM16 PARG PARS2 PAXBP1 PCBP2 PCID2 PCNA PCYT1A PCYT2 PDCD11 PDCD2 PDCD5 PDCD7 PDCL3 PDGFRB PDRG1 PELO PES1 PFAS PFDN1 PFDN2 PFDN4 PFDN5 PFDN6 PFN1 PGAM1 PGD PGGT1B PGK1 PGM3 PGRMC2 PGS1 PHAX PHB1 PHB2 PHF23 PHF5A PI4KA PI4KB PIGQ PIK3CA PINX1 PISD PKM PLK1 PLRG1 PMF1 PMPCA PMPCB PMVK PNKP PNN PNO1 PNPT1 POLA1 POLA2 POLD1 POLD2 POLD3 POLE POLE2 POLE4 POLG2 POLR1A POLR1B POLR1C POLR1D POLR1E POLR1H POLR2A POLR2B POLR2C POLR2D POLR2E POLR2F POLR2G POLR2H POLR2I POLR2J POLR2L POLR3A POLR3B POLR3C POLR3D POLR3E POLR3F POLR3H POLR3K POLRMT POMP POP1 POP4 POP5 POP7 PPA1 PPA2 PPAN PPAT PPIE PPIH PPIL1 PPIL2 PPIL4 PPP1CB PPP1R11 PPP1R12A PPP1R2 PPP1R8 PPP2CA PPP2R1A PPP2R2A PPP2R3C PPP4C PPP6C PPWD1 PRC1 PRDM10 PREB PRELID1 PRELID3B PRIM1 PRIM2 PRKAR1A PRKRA PRKRIP1 PRMT1 PRMT5 PRPF18 PRPF19 PRPF3 PRPF31 PRPF38A PRPF38B PRPF4 PRPF40A PRPF6 PRPF8 PRRG4 PSMA1 PSMA2 PSMA3 PSMA4 PSMA5 PSMA6 PSMA7 PSMB1 PSMB2 PSMB3 PSMB4 PSMB5 PSMB6 PSMB7 PSMC1 PSMC2 PSMC3 PSMC4 PSMC5 PSMC6 PSMD11 PSMD12 PSMD13 PSMD14 PSMD2 PSMD3 PSMD4 PSMD6 PSMD7 PSMG2 PSMG3 PSMG4 PSTK PTAR1 PTBP1 PTP4A1 PTPN11 PTPN23 PTPRH PUF60 PUS3 PWP1 PWP2 PYROXD1 QRSL1 RAB10 RABGGTA RABGGTB RAC1 RACGAP1 RACK1 RAD1 RAD17 RAD50 RAD51 RAD51D RAD9A RAE1 RAN RANGAP1 RARS1 RARS2 RBBP4 RBBP5 RBBP6 RBM14 RBM17 RBM19 RBM22 RBM25 RBM39 RBM48 RBM8A RBMX2 RBX1 RCC1 RCC1L RCL1 RECQL4 RFC1 RFC2 RFC3 RFC4 RFC5 RFK RFT1 RGP1 RIC8B RINT1 RIOK1 RNASEH1 RNASEH2A RNASEK RNF20 RNPC3 RNPS1 ROMO1 RPA1 RPA2 RPAIN RPAP1 RPE RPF1 RPF2 RPIA RPL10 RPL10A RPL11 RPL12 RPL13 RPL14 RPL15 RPL17 RPL18 RPL18A RPL19 RPL21 RPL23 RPL23A RPL24 RPL26 RPL27 RPL27A RPL28 RPL29 RPL3 RPL30 RPL31 RPL32 RPL34 RPL35 RPL35A RPL36 RPL36A RPL36AL RPL37 RPL37A RPL38 RPL39 RPL3L RPL4 RPL5 RPL6 RPL7 RPL7A RPL7L1 RPL8 RPL9 RPLP0 RPLP1 RPLP2 RPN1 RPN2 RPP14 RPP21 RPP25L RPP30 RPP38 RPS10 RPS11 RPS12 RPS13 RPS14 RPS15 RPS15A RPS16 RPS17 RPS18 RPS19 RPS2 RPS20 RPS21 RPS23 RPS24 RPS25 RPS26 RPS27 RPS27A RPS28 RPS29 RPS3 RPS4X RPS5 RPS6 RPS7 RPS8 RPS9 RPSA RPUSD4 RRAGA RRAGC RRAS2 RRM1 RRM2 RRN3 RRP1 RRP12 RRP15 RRP7A RRP9 RRS1 RSL1D1 RSL24D1 RTCB RTEL1 RTF1 RTF2 RUVBL1 RUVBL2 SACM1L SAE1 SAMM50 SAP130 SAP18 SAP30BP SARS2 SART1 SART3 SBDS SCAP SCD5 SCFD1 SDAD1 SDE2 SDHA SDHB SDHC SEC13 SEC22B SEC61A1 SEC61B SEC63 SEH1L SELENOI SELENOO SENP6 SEPHS2 SEPSECS SETD2 SF1 SF3A1 SF3A2 SF3A3 SF3B1 SF3B2 SF3B3 SF3B4 SF3B5 SF3B6 SFPQ SHOC2 SIN3A SKA1 SKA2 SKA3 SKP1 SKP2 SLC12A9 SLC16A1 SLC25A26 SLC25A37 SLC25A42 SLC2A1 SLC35A3 SLC35B1 SLC35B2 SLC39A10 SLC39A7 SLC3A2 SLC7A11 SLC7A5 SLC7A6OS SMARCA4 SMARCB1 SMARCE1 SMC1A SMC2 SMC3 SMC4 SMC6 SMN1 SMU1 SNAP23 SNAPC1 SNAPC2 SNAPC3 SNAPC4 SNAPC5 SNIP1 SNRNP200 SNRNP25 SNRNP35 SNRNP40 SNRNP48 SNRNP70 SNRPA1 SNRPB SNRPD1 SNRPD2 SNRPD3 SNRPE SNRPF SNRPG SNU13 SNUPN SNW1 SOD1 SOS1 SPC24 SPCS2 SPCS3 SPDL1 SPNS1 SPOP SPPL3 SPRTN SPTLC1 SPTLC2 SPTSSA SRBD1 SREBF1 SREBF2 SRP19 SRP72 SRP9 SRPRA SRRD SRSF1 SRSF11 SRSF2 SRSF3 SRSF7 SSB SSBP1 SSRP1 SSU72 STARD7 STIL STRAP STRIP1 SUB1 SUPV3L1 SURF6 SYMPK SYS1 TADA2A TAF11 TAF12 TAF1B TAF1C TAF1D TAF2 TAF5 TAF6 TAF7 TAF8 TAMM41 TANGO6 TARDBP TARS1 TBC1D2B TBCA TBCB TBCC TBCD TBL3 TBP TCP1 TEFM TELO2 TERF1 TEX10 TFB1M TFB2M TFDP1 TFRC THAP11 THAP12 THG1L THOC1 THOC2 THOC3 THOC5 TICRR TIMELESS TIMM10 TIMM13 TIMM17A TIMM23 TIMM44 TIMM50 TINF2 TIPIN TIPRL TKT TLN1 TMA16 TMEM203 TMEM208 TMEM258 TMX2 TNPO1 TNPO3 TOE1 TOMM20 TOMM22 TOMM40 TONSL TOP1 TOP2A TOP3A TOPBP1 TPRKB TPT1 TRA2B TRAIP TRAPPC1 TRAPPC11 TRAPPC3 TRAPPC4 TRAPPC5 TRAPPC8 TRIAP1 TRIM28 TRIM43B TRMT112 TRMT6 TRMT61A TRMU TRNT1 TRRAP TRUB2 TSEN15 TSEN54 TSG101 TSLIG1 TSLIG3B TSPAN14 TSR1 TSR2 TTC1 TTC14 TTC27 TTC4 TTI2 TTK TUBA1A TUBA1B TUBA1C TUBB TUBG1 TUBGCP2 TUBGCP3 TUBGCP4 TUFM TUT1 TWNK TXN TXNL4A TXNL4B TXNRD1 TYMS U2AF1 U2AF2 U2SURP UBA1 UBA2 UBA3 UBA52 UBE2G2 UBE2I UBE2M UBE2N UBL5 UBR5 UBTF UFD1 UHRF1 UMPS UNC45A UPF1 UPF2 UQCRB UQCRC1 UQCRC2 UQCRFS1 URB1 URB2 URM1 USB1 USO1 USP16 USP36 USP39 USP7 USP8 USPL1 UTP11 UTP15 UTP18 UTP20 UTP23 UTP4 UTP6 UXT VAC14 VARS1 VARS2 VCP VHL VKORC1L1 VMA12 VMA22 VMP1 VPS16 VPS18 VPS25 VPS29 VPS33A VPS35 VPS39 VPS51 VPS52 VPS53 VRK1 WARS1 WARS2 WBP11 WDR1 WDR12 WDR18 WDR24 WDR25 WDR3 WDR33 WDR36 WDR4 WDR43 WDR5 WDR7 WDR70 WDR73 WDR74 WDR75 WDR77 WDR82 WEE1 WRAP53 XAB2 XPO1 XRCC3 XRN2 YAE1 YARS1 YARS2 YEATS2 YEATS4 YJU2 YJU2B YKT6 YRDC ZBTB11 ZBTB17 ZC3H3 ZCCHC9 ZMAT5 ZNHIT2 ZNHIT3 ZNHIT6 ZPR1 ZSWIM7 ZW10 ZWINT ZZZ3

Column: elife-101299-supp9.xlsx-spheroid_N_H_4_out_6_-P-Unnamed_4
Genes (331): AADACL2 ABHD3 ABTB3 ACACA ADGRB3 ADGRL4 AGTRAP AIDA ALAS1 AMBRA1 AMER3 ANKRD34A ANKRD49 ANXA3 AP5M1 APH1A APH1B ARID2 ARL9 ASB3 ATP2B4 ATP9A AVEN B4GALT4 BASP1 BCL2L11 BCOR BMAL1 BTK CACNA1S CACNB3 CALCRL CAPN6 CAPZB CASK CBFB CBLB CBLN2 CCDC18 CCL11 CCNJ CCNL1 CCR9 CDC42EP1 CDK13 CDK5R1 CDK5R2 CDKN2A CEP112 CEP89 CERK CHAT CHCHD2 CHPF CKB CLDN11 CLNK CLUH CNOT8 COMMD6 COP1 COX18 CS CSDE1 CTSB CXXC1 CYLD CYP51A1 DAPK3 DEFB128 DET1 DLEC1 DNAJC3 DNAJC8 DNTTIP1 DPP9 DRG1 DYNLL1 DYNLT4 EBF3 ECSCR EFNB1 EIF1AX EIF3H EIF4G2 ELF5 ENPEP ENTPD2 EP300 EPHA1 EPS15L1 ERP44 FAM124A FASN FASTK FBXL20 FBXO2 FBXO47 FECH FGD6 FKBP1A FOSB FOXC1 FRMD6 FSIP1 FZD1 GAL GAL3ST3 GALNT1 GALR1 GAREM1 GARIN5A GEN1 GID8 GKAP1 GLIS2 GLYATL3 GNA13 GNRH1 GPER1 GPR137B GPR150 GPR157 GSK3B GTF2H5 HCLS1 HMBS HMX3 HOXD4 HSPA13 ICA1 IDH2 IDO2 IFRD1 ILF3 INSIG1 IRF1 IRF2BP1 ITGB1 ITGB2 JRK KCNK1 KIRREL1 KLHDC3 KLHL20 KLHL9 KLRB1 KLRC3 KMT2D LATS1 LGALS12 LHX1 LLGL1 LMNA LRCH4 LRRC72 LRRC73 LRRC8A LTB4R LZTR1 MAML1 MANSC4 MARVELD3 MCOLN1 MED12 MED9 MEF2A MEF2D METTL14 METTL3 MIB1 MIB2 MOAP1 MOSPD2 MPC1 MRAP MTUS1 MYH9 N4BP3 NAA25 NCOA1 NDUFA6 NEB NEK3 NES NEU1 NF1 NF2 NIPA2 NPBWR1 NPRL2 NPRL3 NR2E3 NRBF2 NUAK1 NUDT14 NWD2 NXPH2 OCIAD1 P4HA2 PABIR1 PALM2AKAP2 PAWR PCDHGC5 PDCL2 PDHA1 PDHX PDZD8 PHF21B PIP4K2B PITPNA PLAAT5 PLXNA2 PMM2 POPDC1 POPDC3 PPFIA4 PPM1B PPM1E PPOX PPP1R3D PRB1 PRLHR PRMT9 PRR15L PRRC1 PRSS51 PTEN PTGDR PTPN12 PTPRS PYGM RAB13 RAB32 RACK1 RB1 RBBP8NL RBMS2 RBPMS RCOR1 RGS5 RIDA RNASE11 RNF146 RNF149 ROCK1 ROCK2 RUNX3 SATB1 SATL1 SAV1 SCAMP1 SCARB1 SCN7A SGF29 SGPP1 SH3BGR SHISAL2A SLC12A2 SLC24A4 SLC25A1 SLC25A20 SLC25A30 SLC25A36 SLC27A4 SLC29A2 SLC30A1 SLC35B4 SLC4A4 SLC66A1 SLC6A4 SLC7A3 SMAD3 SMAD4 SMC5 SNAP91 SNCA SNCG SOAT1 SOCS5 SOX4 SOX9 SPATS2 SPDYA SPON2 SPTBN1 ST3GAL5 STK40 STOML2 STRAP SUFU SURF1 SYCN SYT15 TBC1D24 TCHHL1 TECR TEX261 TFEB TFPI2 TGFBR1 TGFBR2 TGFBR3 THEMIS2 THUMPD2 TIMP4 TMEM135 TMEM160 TMEM255B TMEM70 TMPO TNFAIP2 TOMM34 TRIM31 TRPA1 TSC1 TSC2 TSPAN8 UBE2R2 UFD1 USP3 UST VGLL4 WDR89 WTAP YWHAB ZBTB24 ZFYVE27 ZMIZ1 ZMYND8 ZYG11B

Column: elife-101299-supp10.xlsx-Normoxia_negative-HIST1H3H
Genes (1584): AADAT AARS1 AARS2 AASDHPPT ABCE1 ACD ACLY ACSL4 ACTL6A ACTR10 ACTR2 ACTR6 ACTR8 ADAT2 ADIPOR2 ADNP ADSS2 AFG3L2 AIFM1 AKT1 ALDH16A1 ALDH18A1 ALDOA ALG1 ALG11 ALG14 ALG2 ALG5 ALYREF AMD1 ANAPC1 ANAPC10 ANAPC11 ANAPC5 ANKLE2 ANKRD49 ANKRD52 ANLN AP1M1 AP2M1 AP2S1 APEX2 ARCN1 ARF3 ARF6 ARFRP1 ARGLU1 ARID1A ARIH1 ARL2 ARMC5 ARMC7 ARNT ARPC2 ARPC3 ARPC4 ARSK ASF1A ASNS ATAD3A ATF4 ATP13A1 ATP1A1 ATP23 ATP2A2 ATP5F1A ATP5F1B ATP5F1E ATP5MF ATP5PD ATP6V0B ATP6V0C ATP6V0D1 ATP6V0E1 ATP6V1A ATP6V1B2 ATP6V1D ATP6V1F ATP6V1G1 ATP6V1H ATP7A ATPAF2 ATR ATRIP ATXN10 AURKA AURKAIP1 B3GALT6 BANF1 BAP1 BARD1 BCCIP BCL2L1 BCOR BGLAP BIRC5 BLM BMS1 BRAP BRAT1 BRCA1 BRCA2 BRD4 BRF1 BRF2 BRIX1 BTF3 BUB3 BUD23 BYSL CABP1 CACNA2D4 CAGE1 CAND1 CAP1 CAPZB CARS2 CASP8AP2 CBX4 CCDC112 CCDC28A CCDC50 CCNF CCNH CCNK CCSAP CCT2 CCT3 CCT4 CCT5 CCT7 CCT8 CD8B CDC123 CDC16 CDC20 CDC23 CDC40 CDC45 CDC5L CDH26 CDIPT CDK1 CDK12 CDK7 CDK9 CDS2 CDT1 CEBPZ CENPA CENPC CENPE CENPM CENPN CENPO CENPP CENPQ CENPT CENPU CENPW CEPT1 CETN2 CFAP20 CFDP1 CHAF1B CHCHD3 CHD4 CHD8 CHEK1 CHERP CHMP3 CHMP4B CHMP6 CHMP7 CHN2 CHTF8 CIAO1 CIAO2B CIAO3 CKAP5 CKS1B CLASRP CLDN10 CLNS1A CLP1 CLTA CLTC CMTR1 CNOT10 CNOT11 CNOT3 COA5 COG3 COG4 COG5 COG6 COG8 COMMD10 COMMD2 COMMD4 COMMD5 COMMD6 COMMD8 COMTD1 COPA COPB1 COPE COPG1 COPS3 COPS6 COPS8 COQ2 COQ3 COQ4 COQ5 COQ6 COX11 COX17 COX6C COX7B CPAP CPD CPSF1 CPSF2 CPSF3 CPSF4 CRAMP1 CRCP CRK CRKL CRLS1 CRNKL1 CSE1L CSNK1A1 CSNK2B CSTF1 CSTF2 CSTF3 CTCF CTDNEP1 CTDP1 CTNNB1 CTPS1 CTR9 CTU1 CTU2 CUL3 CWC22 CYC1 CYCS CYTH2 DAD1 DAP3 DARS1 DARS2 DBR1 DCAF1 DCAF13 DCLRE1B DCPS DCTD DCTN1 DCTN3 DCTN4 DCTN5 DCTN6 DDB1 DDX1 DDX10 DDX19A DDX20 DDX21 DDX23 DDX24 DDX27 DDX3X DDX41 DDX47 DDX49 DDX5 DDX52 DDX54 DDX56 DDX59 DEXI DHDDS DHFR DHPS DHX15 DHX16 DHX33 DHX37 DHX38 DIDO1 DIS3 DISC1 DKC1 DLD DLG5 DLST DMAP1 DNA2 DNAAF2 DNAJA3 DNAJC11 DNAJC17 DNAJC9 DNASE1L3 DNM2 DNMT1 DNTTIP1 DOCK5 DOHH DOLK DOP1B DPAGT1 DPH2 DPH5 DPH6 DPP7 DROSHA DSCC1 DTYMK DUT DYNC1H1 DYNC1I2 E2F5 E4F1 EAF1 EAPP EBNA1BP2 ECT2 EED EEF1A1 EEF1E1 EEF1G EEF2 EEFSEC EFTUD2 EGFR EGR1 EIF1AD EIF2B1 EIF2B2 EIF2B3 EIF2B5 EIF2S1 EIF2S2 EIF3A EIF3B EIF3C EIF3D EIF3E EIF3F EIF3G EIF3H EIF3K EIF3L EIF3M EIF4A1 EIF4A3 EIF4E EIF5 EIF5A EIF5B EIF6 ELAC2 ELOB ELP1 ELP3 ELP5 ELP6 EMC1 EMC3 EMC7 EMC8 EMG1 EP400 EPC1 EPHX1 EPRS1 ERAL1 ERCC2 ERCC3 ERF ERGIC3 ERH ESCO2 ESF1 ESPL1 ETF1 EWSR1 EXO1 EXOC4 EXOC7 EXOC8 EXOSC10 EXOSC2 EXOSC3 EXOSC4 EXOSC5 EXOSC8 EXOSC9 EZH2 FADS2 FAM149A FAM204A FANCF FARS2 FARSA FARSB FASTKD5 FAU FBL FCF1 FCHO2 FDPS FDXR FEN1 FHOD3 FIG4 FIP1L1 FKBP1A FNBP4 FNTA FNTB FOSL1 FOXP4 FPGS FSD1 FTSJ3 FXN G6PC1 GANAB GAPDH GART GCN1 GEMIN2 GEMIN4 GEMIN5 GEMIN6 GEMIN7 GEMIN8 GET1 GET3 GFER GFM1 GFM2 GFPT1 GGPS1 GID4 GID8 GINS1 GINS2 GINS3 GINS4 GLMN GLOD5 GLRX5 GMCL2 GMPPB GMPS GNB1L GNB2 GNG5 GNL3 GNL3L GOLT1B GOSR2 GPBP1 GPKOW GPN1 GPN2 GPR12 GPR137B GPR55 GPS1 GPX4 GRB2 GRWD1 GSPT1 GTF2A1 GTF2A2 GTF2E2 GTF2F2 GTF2H1 GTF2H2 GTF2H3 GTF2H4 GTF2I GTF3A GTF3C1 GTF3C4 GTF3C6 GTPBP4 GUK1 H1-3 H1-4 H2AC11 H2AC13 H2AC15 H2AC20 H2AC4 H2AC6 H2AC8 H2AJ H2AZ1 H2BC11 H2BC12 H2BC14 H2BC15 H3-3B H3C1 H3C4 H3C6 H3C7 H3C8 H4C12 HARS1 HAUS1 HAUS2 HAUS3 HAUS4 HAUS5 HAUS7 HAX1 HCAR2 HCCS HDAC3 HEATR1 HEATR3 HEMK2 HINFP HINT1 HIRA HMGB1 HMGCS1 HNF1B HNRNPC HNRNPK HNRNPL HNRNPU HOMER1 HOMER3 HOXB3 HS2ST1 HSBP1 HSCB HSD17B10 HSP90AA1 HSP90B1 HSPA8 HSPA9 HSPD1 HSPE1 HUS1 HUWE1 HYPK IARS1 IARS2 ICE2 IDI1 IGBP1 IGF1R IK IMP4 IMPDH2 INO80 INSR INTS1 INTS11 INTS14 INTS3 INTS4 INTS6 INTS7 INTS8 INTS9 IPO11 IPO13 IREB2 IRF3 ISCU ISY1 ITGAV ITGB3 ITGB5 ITPR2 KANK1 KANSL2 KARS1 KAT8 KCMF1 KCNN3 KCTD10 KDSR KEAP1 KIF11 KIF18B KIF20A KIF23 KIN KMT2A KMT2D KNTC1 KPNB1 KRI1 KRR1 KRTAP4-8 KRTAP4-9 KSR2 KTI12 LAGE3 LAMTOR3 LARS1 LARS2 LCE1C LDHA LETM1 LIAS LIG3 LIN54 LIPF LIPT1 LMNA LONP1 LPAR2 LRR1 LSM10 LSM11 LSM2 LSM3 LSM4 LSM5 LSM7 LSM8 LTO1 LY6S LYAR LYRM4 MACROH2A1 MAD1L1 MAD2L1 MAGOH MAK16 MALSU1 MAPK14 MAPK7 MAPRE1 MARS2 MASTL MAU2 MAX MBD2 MBTPS1 MCL1 MCM3 MCM4 MCM5 MCM6 MCM7 MCMBP MCRS1 MCTP1 MCTS1 MDN1 MECR MED11 MED17 MED20 MED21 MED26 MED29 MED30 MED31 MED7 MED8 MESD METAP1 METAP2 METTL1 METTL16 MFN1 MFN2 MICOS10 MIDEAS MIGA2 MIOS MIPEP MLST8 MMS19 MNAT1 MOCS3 MOGS MPHOSPH10 MPHOSPH9 MRE11 MRPL10 MRPL12 MRPL14 MRPL15 MRPL19 MRPL20 MRPL22 MRPL23 MRPL24 MRPL28 MRPL3 MRPL32 MRPL36 MRPL38 MRPL39 MRPL4 MRPL40 MRPL41 MRPL42 MRPL43 MRPL44 MRPL45 MRPL46 MRPL48 MRPL52 MRPL53 MRPL54 MRPL57 MRPL9 MRPS12 MRPS14 MRPS15 MRPS16 MRPS17 MRPS18A MRPS2 MRPS23 MRPS25 MRPS26 MRPS30 MRPS6 MRRF MRTO4 MSMO1 MSTO1 MTCH2 MTERF4 MTG2 MTHFD1 MTHFD1L MTHFD2 MTOR MTREX MTRF1L MTRR MTX2 MVD MVK MYBBP1A MYH11 MYH9 MYL12A MYO9B MYOM3 MYRF MZT1 NAA15 NAA20 NAA25 NAA35 NAA38 NACA NADK2 NAE1 NAF1 NAPA NARS1 NARS2 NAT10 NBN NCAPD2 NCAPG NCAPG2 NCAPH NCBP1 NCBP2 NCKAP1 NCLN NDC80 NDOR1 NDRG3 NDUFA2 NDUFA6 NDUFAB1 NDUFB8 NDUFV2 NECAP2 NECTIN2 NEDD4 NEDD8 NEK7 NELFA NELFB NELFCD NFAT5 NFE2L2 NFS1 NGDN NHLRC2 NHP2 NIFK NIP7 NIPBL NKAP NLE1 NMD3 NMT1 NOB1 NOC3L NOC4L NOL10 NOL12 NOL6 NOL7 NOM1 NOP10 NOP16 NOP53 NOP56 NOP58 NPLOC4 NPM1 NRBP1 NRDE2 NRF1 NSL1 NSMCE1 NSMCE3 NSMCE4A NSRP1 NSUN2 NSUN4 NTMT2 NUBP1 NUBP2 NUDCD3 NUF2 NUFIP1 NUFIP2 NUP107 NUP133 NUP155 NUP160 NUP43 NUP62 NUP85 NUP88 NUP93 NUS1 NUTF2 NVL ODF2 OGDH OGFOD2 OIP5 OPA1 OPA3 ORC1 ORC2 ORC4 ORC5 ORC6 ORM2 OSBP OSGEP OSR1 OST4 OSTC OTUD6A OXA1L OXSM PABPN1 PAF1 PAFAH1B1 PAICS PAK1IP1 PAK2 PALM PALM2AKAP2 PALMD PAPSS1 PARG PARN PARS2 PATJ PAXBP1 PAXIP1 PCBD1 PCBP2 PCID2 PCNA PCYT1A PCYT2 PDAP1 PDCD11 PDCD2L PDCD7 PDCL3 PDIA3 PDRG1 PDSS1 PELO PES1 PET117 PEX11G PEX6 PFAS PFDN1 PFDN2 PFDN5 PFDN6 PFN1 PGAM1 PGGT1B PGK1 PGS1 PHAX PHB1 PHB2 PHF23 PHF5A PHKB PIGQ PIK3R4 PISD PKM PKN2 PLA1A PLA2G6 PLK1 PLPPR1 PLRG1 PMF1 PMPCA PMPCB PMVK PNKP PNPT1 POLA1 POLD1 POLD2 POLD3 POLE POLG POLG2 POLR1A POLR1B POLR1C POLR1D POLR1G POLR2B POLR2C POLR2D POLR2E POLR2F POLR2G POLR2H POLR2I POLR2J POLR2K POLR2L POLR2M POLR3A POLR3B POLR3F POLR3H POLR3K POLRMT POP1 POP5 POP7 PPA1 PPA2 PPAN PPAT PPIH PPIL2 PPIL4 PPP1CB PPP1R12A PPP1R1B PPP1R8 PPP2CA PPP2R1A PPP2R2A PPP2R3C PPP4C PPP6C PPWD1 PQBP1 PRELID1 PRIM1 PRKAA1 PRKAB2 PRKDC PRMT1 PRMT3 PRMT5 PRPF19 PRPF3 PRPF31 PRPF38B PRPF4 PRPF8 PSMA1 PSMA2 PSMA3 PSMA4 PSMA5 PSMA7 PSMB1 PSMB2 PSMB3 PSMB4 PSMB6 PSMB7 PSMC3 PSMC5 PSMC6 PSMD3 PSMD4 PSMD7 PSME4 PSMG1 PSMG2 PSMG3 PSMG4 PTAR1 PTCD1 PTMA PTPA PTPN11 PUF60 PWP1 PWP2 PYROXD1 QRSL1 RAB33B RAB8B RABGGTA RABGGTB RAC1 RACK1 RAD1 RAD17 RAD21 RAD50 RAD51 RAD51C RAD51D RAD54L2 RAD9A RAE1 RAN RANGAP1 RAPGEF1 RAPGEF4 RARS2 RBBP4 RBBP5 RBBP8 RBM14 RBM17 RBM19 RBM22 RBMXL1 RCC1 RCC1L RCL1 RECQL4 RFC2 RFC4 RFC5 RFK RFT1 RGP1 RIOK1 RNASEH2A RNASEH2B RNASEH2C RNF20 RNF31 RNF8 RNPC3 ROMO1 RPA1 RPA3 RPAIN RPAP1 RPAP2 RPE RPF1 RPF2 RPL10 RPL10A RPL11 RPL12 RPL13 RPL15 RPL17 RPL18 RPL18A RPL19 RPL21 RPL23 RPL23A RPL24 RPL26 RPL27 RPL27A RPL29 RPL3 RPL30 RPL32 RPL34 RPL35 RPL35A RPL36 RPL36A RPL36AL RPL37 RPL37A RPL38 RPL39 RPL4 RPL41 RPL5 RPL6 RPL7 RPL7A RPL7L1 RPL8 RPL9 RPLP1 RPLP2 RPN1 RPN2 RPP14 RPP21 RPP40 RPRD1B RPS10 RPS11 RPS12 RPS13 RPS14 RPS15 RPS15A RPS16 RPS17 RPS19 RPS2 RPS20 RPS21 RPS23 RPS24 RPS25 RPS26 RPS27 RPS27A RPS28 RPS29 RPS3 RPS4X RPS5 RPS6 RPS7 RPS8 RPS9 RPSA RRAGC RRM1 RRM2 RRP12 RRP36 RRP7A RRP9 RRS1 RSL1D1 RSL24D1 RSPO3 RTCB RTEL1 RTF1 RTF2 RUVBL1 RUVBL2 SACM1L SAE1 SAMM50 SAP130 SAP18 SARS2 SBDS SBNO1 SCAP SCD SCD5 SCFD1 SDAD1 SDE2 SDHA SDHB SDHD SEC13 SEC22B SEC61A1 SEC62 SEH1L SENP6 SEPHS1 SEPHS2 SEPSECS SERBP1 SF1 SF3A1 SF3A3 SF3B2 SF3B3 SF3B5 SF3B6 SFN SHOC2 SKA1 SKA2 SKIC8 SKP1 SLC12A7 SLC25A23 SLC25A26 SLC25A32 SLC25A37 SLC25A51 SLC35B1 SLC35B2 SLC38A2 SLC39A10 SLC39A7 SLC3A2 SLC41A2 SLC7A11 SLC7A6OS SLF1 SLF2 SMAD7 SMARCA4 SMARCAD1 SMARCB1 SMARCC1 SMARCE1 SMC1A SMC2 SMC3 SMC4 SMC6 SMG1 SMG5 SMN1 SMPD4 SMS SNAP23 SNAPC1 SNAPC2 SNAPC3 SNAPC5 SNRNP200 SNRNP25 SNRNP27 SNRNP35 SNRNP40 SNRNP70 SNRPA1 SNRPB SNRPD1 SNRPD2 SNRPD3 SNRPE SNRPF SNRPG SNU13 SNUPN SNW1 SOD1 SOD2 SP1 SPC24 SPCS2 SPDL1 SPRTN SPTLC2 SPTSSA SRBD1 SRCAP SRP19 SRP68 SRP72 SRP9 SRPRA SRRT SRSF1 SRSF10 SRSF2 SRSF3 SRSF5 SRSF6 SRSF7 SSB SSBP1 SSR1 SSR3 SSU72 STARD7 STOML2 STRAP STRIP1 STT3A STX4 SUGT1 SUMO2 SUPV3L1 SURF6 SYMPK SYS1 TAF10 TAF13 TAF1B TAF1C TAF1D TAF2 TAF6 TAF8 TAMM41 TARDBP TARS1 TARS2 TAT TBCA TBCB TBCC TBCD TBL1X TBL3 TBP TCEAL9 TCP1 TECR TEFM TERF1 TEX10 TFB1M TFRC TGS1 THAP11 THG1L THOC1 THOC2 THOC3 THOC5 THOC6 TIMELESS TIMM10 TIMM13 TIMM17A TIMM23 TIMM44 TIMM50 TIMM9 TINF2 TIPIN TJAP1 TLN1 TM2D3 TMA16 TMED10 TMEM167A TMEM208 TMEM242 TMEM258 TMEM41B TMEM42 TMEM43 TMX2 TNFSF9 TNPO1 TNPO3 TOMM20 TOMM22 TOMM7 TOMM70 TONSL TOP2A TOP3A TOP3B TOPBP1 TPI1 TPM2 TPR TPRKB TPSG1 TPT1 TRAF3 TRAIP TRAPPC1 TRAPPC3 TRAPPC4 TRAPPC8 TRIAP1 TRIM28 TRMT10C TRMT112 TRMT5 TRMT6 TRMT61A TRMU TRNT1 TRRAP TRUB2 TSC22D4 TSEN15 TSEN34 TSEN54 TSFM TSLIG1 TSLIG3B TSR1 TSR2 TTC14 TTC33 TTC4 TTF1 TTF2 TTI2 TTK TUBA1A TUBA1B TUBA1C TUBAL3 TUBB TUBG1 TUBGCP2 TUBGCP4 TUBGCP5 TUBGCP6 TUFM TUT1 TWNK TXN TXNL4A TXNL4B TYMS U2AF1 U2AF2 U2SURP UBA1 UBA2 UBA3 UBA5 UBA52 UBA6 UBALD2 UBB UBE2I UBE2L3 UBE2M UBE2N UBE2V2 UBE2Z UBE3D UBL5 UBR4 UBR5 UFD1 UGGT1 UGP2 UHRF1 UNC45A UPF1 UPF2 UQCC1 UQCC2 UQCR10 UQCRC1 UQCRC2 UQCRFS1 UQCRQ URB2 URI1 URM1 UROD USO1 USP1 USP10 USP16 USP36 USP37 USP39 USP5 USP7 USPL1 UTP15 UTP18 UTP23 UTP25 UTP4 UTP6 UXT VAC14 VANGL1 VBP1 VCP VDAC1 VDAC3 VEZF1 VHL VMA22 VMP1 VPS16 VPS25 VPS29 VPS35 VPS45 VPS4B VRK1 WARS1 WARS2 WASHC3 WDR12 WDR18 WDR24 WDR25 WDR3 WDR33 WDR4 WDR43 WDR46 WDR48 WDR5 WDR59 WDR7 WDR70 WDR73 WDR74 WDR75 WDR77 WDR82 WDR83 WEE1 WFDC9 WRN XAB2 XPO1 XRCC2 XRCC3 XRN1 XYLT2 YAE1 YAP1 YARS1 YARS2 YEATS2 YEATS4 YJU2B YKT6 YRDC YTHDC1 YWHAE ZC3H14 ZC3H8 ZCCHC9 ZFAT ZFP57 ZNF431 ZNHIT2 ZNHIT6 ZPR1 ZW10 ZWINT
